Paper: PMC13273860
Source: Rummagene, which extracts columns of genes from supplementary tables. Genes are given as human symbols even where the study used another organism, and not in the table's order.

Column: v1.xml-Table_1-Antigen
Genes (7): GAD1, PEPE, GNRH1, TFF2, VIP, TH, NPY
